Paper: PMC8896003
Source: Rummagene, which extracts columns of genes from supplementary tables. Genes are given as human symbols even where the study used another organism, and not in the table's order.

Column: jkac015_supplementary_data.docx-3-Gene_symbol
Caption: sequencing errors, allele drop, several filtering steps were applied to the raw, called SNPs (**Supplementary Table 1**)  Click here for additional data file
Genes (37): KCTD1, ALDOB, SERPINH1, ALG8, TRIM3, PCDH18, DSCAM, MMP19, LDB1, TANC1, ARHGAP42, BBS7, FAM120A, MKS1, CCDC90B, LRRK1, MSANTD1, P3H1, TIAM1, FAT3, CFAP54, HEPHL1, FREM2, MMP1, GDF5, TRIM16, SPNS2, SLC25A14, ATP9B, LIMCH1, SLC6A4, VGLL2, GRM5, LAMA3, PRKAG2, TMEM132E, NPM3
